Source: Rummagene, which extracts columns of genes from supplementary tables. Genes are given as human symbols even where the study used another organism, and not in the table's order.

Genes (12): TRMT1, JUN, SCN11A, SPRY4, FAS, MECP2, BRPF1, ST8SIA4, GLI3, SLC7A11, HSPB3, FOXL2
Column: ijms-22-01389.nxml--mRNAs
Caption: in 34 neurological diseases and functions, possibly by regulating their corresponding co-expressed dysregulated mRNAs (**Table 2**)  The sevoflurane exposure (6 h)-induced dysregulated lncRNAs associated with neurological diseases and functionsADCYAP1, FAS, FRAT1, JUN, MECP2ADCYAP1, CCR1, DUSP5, EGR4, HAS3, HSPB3, JUN, NR4A3ADCYAP1, AHNAK, BRPF1, CCR1, DUSP5, EGR4, GLI3, HAS3, HSPB3, JUN, MECP2, NR4A3, SCN11AADCYAP1, CCR1, DUSP5, EGR4, GLI3, HAS3, HSPB3, JUN, MECP2, NR4A3, SCN11AFRAT1, JUN, MECP2FAS, FRAT1, JUN, MECP2ADCYAP1, ALOX15, FAS, FRAT1, JUN, MECP2ADCYAP1, CCR1,DUSP5, EGR4, GLI3, HAS3, HSPB3, JUN, MECP2, NR4A3, SCN11A, ST8SIA4ADCYAP1, CCR1, DUSP5, EGR4, HAS3, HSPB3, JUN, MECP2, NR4A3, SCN11A, ST8SIA4ALOX15, FAS, JUN, MECP2SCN11AMECP2FOXL2SPRY4HSPB3JUNBRPF1TRMT1GLI3SLC7A11, SPRY4FASSLC7A11ST8SIA4

Paper: PMC7869012
